Paper: PMC8827091
Source: Rummagene, which extracts columns of genes from supplementary tables. Genes are given as human symbols even where the study used another organism, and not in the table's order.

Column: 41598_2022_Article_5820.nxml--Isolate_code
Caption: and Trichoderma were obtained in this study with Aspergillus as the predominant genus (Table **2**)  Cultural characteristics of fungal isolates from untreated refinery effluentF1F2F3F5F6F7F8F10F12F13F14F16F18F19F23
Genes (9): MAMLD1, F8, ATP5PF, F7, F5, F3, F2, F12, F10
